Paper: PMC4055429
Source: Rummagene, which extracts columns of genes from supplementary tables. Genes are given as human symbols even where the study used another organism, and not in the table's order.

Column: 403515.f1.pdf-0-Gene
Caption: Supplementary table 1: The siRNAs used in this study.Supplementary table 2: The primers used in this study for real-time RT-PCR.Supplementary figure 1: Knockdown efficiency of siRNAs against RIG-I, Toll-like receptors, NLRP3 and ASC. PAMs were transfected with 80 nM of psiRIG-I, psiTLR1-9, psiNLRP3 and psiASC, respectively. Cells transfected with psiNegative were used as controls. The transfected cells were collected at 24 h post-transfection to examine the endogenous transcription of porcine RIG-I, TLR1-9, NLRP3 and ASC mRNA by real-time RT-PCR. The expression level of RIG-I, TLR1-9, NLRP3 and ASC were first normalized to that of β-actin in the same sample and then compared with that of cells transfected with psiNegative. The presented data indicates the mRNA expression level of the tested molecules in cells transfected with specific siRNA relative to that in psiNegative-transfected cells. ∗∗P < 0.01 compared with cells transfected with psiNegative
Genes (11): TLR8, TLR4, NLRP3, TLR7, TLR5, TLR6, TLR2, TLR1, RIGI, TLR9, TLR3
